Source: Rummagene, which extracts columns of genes from supplementary tables. Genes are given as human symbols even where the study used another organism, and not in the table's order.

Genes (81): CFTR, APOA4, ABCA7, LAMTOR1, EGF, NFKBIA, PLA2G10, ABCG5, LDLR, GPS2, OSBPL5, PTCH1, ABCG4, APOM, SCP2, ABCA12, APOA1, NFKB1, LIPC, NR1H3, LCAT, ADIPOQ, STARD4, APOC2, STARD3, LDLRAP1, APOC1, SCARB1, ARV1, NR1H2, NPC1L1, CETP, NPC1, LRP1, STX12, CEL, OSBPL2, LIMA1, SOAT1, MSR1, ABCB4, APOA5, RELCH, SERAC1, ABCA1, PNLIP, SREBF2, OSBP, SOAT2, LEP, NPC2, CAV1, ABCA2, NUS1, STAR, PLTP, CLU, ABCG1, TSPO, SYT7, LRP6, PON1, CES1, APOC3, SIRT1, TTC39B, ANXA2, AKR1C1, CD36, SCP2D1, PCSK9, VPS4B, VPS4A, APOA2, APOB, ABCG8, ABCA5, SHH, APOE, STARD5, LIPG
Column: Table_1.XLSX-GO_lipid_genes-cholesterol_transport_GO_0030301
Caption: obtained from GO1. LMGs in the following GO terms were analyzed in this study (**Supplementary Table S1**)  Detailed information about LMGs analyzed in this study  Click here for additional data file

Genes (357): PRELID2, MSR1, ACSL4, ABCD3, TEX2, OSBPL9, CROT, ATP11C, LRP10, STRA6, OSBPL6, GAL, KDM5B, VPS4A, SLCO1B1, VPS51, SLC27A6, MTTP, C1QTNF1, PLA2G6, BMP6, LRAT, SLCO1B3, LAMTOR1, PLA2G2E, SLC25A17, XKR7, AKT2, APOA5, STARD4, CES1, GOT2, CDC50B, TMF1, ANXA1, PRELID1, DRD4, TNFRSF11A, STARD7, SCARB2, LIPC, MFSD2B, GPS2, TAC1, PITPNB, SREBF2, APOA2, RBP4, CFHR4, XKR4, ATP8A1, ABCA9, OSBPL8, PPARA, P2RX4, PRELID3A, P2RX7, SLC10A2, THRSP, EDN1, ABCA8, APOC2, AGTR1, ABCA2, AKR1C1, PLA2G4A, SLC10A7, PNLIP, HNRNPK, ESYT2, PRKAB2, SORL1, ATP11B, LCN1, LPA, LRP1, AKT1, PITPNM2, CYP4A11, RELCH, ABCC2, PLSCR3, ABCC4, NUS1, ABCG5, SGPP1, APOF, APOD, PLA2G4F, PLSCR4, PTCH1, SLC27A3, ACE, OSBPL3, STOML1, PLA2G5, GLTPD2, ATP10D, NOS2, SLC27A4, APOBR, IRS2, OXT, SLC10A6, LCN12, ESYT1, OSBPL5, ABCG4, SLC10A1, TNFSF11, ANXA2, ATP8A2, NFKBIA, PLTP, APOL3, SLCO2A1, FABP1, ACACA, FABP3, ABCA5, TIPE3, PLA2G2F, SLC22A9, ABCA3, SERAC1, GLTP, PLEKHA3, OSBPL2, SERPINA5, ABCA10, CFTR, PLA2G3, FABP6, UGCG, ATP9B, DISP3, HDLBP, CYP19A1, SLC51A, GRAMD1A, OSBPL10, ANO9, APOA4, NPC1, C2CD2L, ATP8B2, AQP9, PLSCR1, SIGMAR1, PLA2G1B, XKR8, SLC27A5, AGT, CRY1, SPNS3, LEP, XKR6, CRHR1, ANO3, PRELID3B, STARD6, PRKN, SLC66A2, PTPN11, SLC10A4, SPNS2, BDKRB2, GHRL, GDF9, IL1B, PLIN2, RFT1, CPT1B, PCSK9, CPT2, PLSCR2, ARV1, ANO7, CHKA, NMB, NR1H4, PLA2G12A, MYB, GALR1, GULP1, APOA1, ITGB3, DRD2, PITPNM1, TTPA, LIMA1, LDLRAP1, PRKAA2, SLC27A2, APOL6, SCP2, VPS4B, PITPNA, ABCA4, ESYT3, OSBP, PSAP, AGTR2, LCAT, PLEKHA8, ACSL1, ATP8B1, APOC3, OSBP2, SLC51B, SLC4A1, POMC, CEACAM1, TSPO, APOE, ABCA6, NR1H2, CD36, PDZD8, OSBPL7, ABCG1, MAP2K6, GRAMD1B, MID1IP1, CLU, PLA2G2D, KCNN4, SYK, SCARB1, CERT1, STARD3, CPTP, CPT1C, TTC39B, ATP8B3, ABCA1, SLC25A20, SYT7, PLA2R1, ANO6, SSTR4, SLCO1A2, CAV1, SLC5A8, NTSR1, ABCA12, APOO, SPX, PLSCR5, ATP9A, ANO4, LOC400499, STX12, APOH, RXRA, XKR9, NCOA1, THBS1, ABCA7, CPT1A, FABP2, NR1H3, DRD3, APOL5, ABCA13, RPS6KB1, PLA2G10, STARD10, SLCO3A1, CEL, ATP8B4, PPARD, APOL4, PON1, LRP6, APOM, UCN, CRH, ABCC3, SLC27A1, SPP1, APOC4, LIPG, CYP4F2, PROCA1, RETN, ACACB, ACSL3, GRAMD1C, REN, SHH, SOAT2, TRIAP1, MIF, OSBPL1A, INHBA, ABCB4, STARD5, PCTP, NMUR2, APOL1, SIRT1, APOB, SELENOM, PRKAG2, ATP10B, LBP, OSBPL11, APOL2, MFSD2A, APOLD1, NPC1L1, PLA2G2A, ABCD1, CETP, PRKCD, ITGAV, SPNS1, VAMP7, PPARG, APOC1, STAR, ATP11A, ADIPOQ, ABCB11, ERFE, ATP10A, SOAT1, OC90, PLA2G2C, SCP2D1, LDLR, ABCB1, FZD4, ABCG8, GM2A, NKX3-1, NCOA2, SFTPA1, SLCO1C1, NCOR1, FABP4, NFKB1, ATP5PF, NME4, EPRS1, CLN8, PLA2G12B, ABCC1, VLDLR, SLCO2B1, AKR1C4, NPC2, CDC50A, PITPNC1, EGF, PNPLA8
Column: Table_1.XLSX-GO_lipid_genes-lipid_transport_GO_0006869
Caption: obtained from GO1. LMGs in the following GO terms were analyzed in this study (**Supplementary Table S1**)  Detailed information about LMGs analyzed in this study  Click here for additional data file

Genes (1566): ACADL, NEU1, SCP2D1, GDPD3, SLC10A2, YWHAH, RGN, FGFR4, GK5, FGF8, ALG14, DBI, CEPT1, PLA2G4E, ALDH1A2, RDH5, GLIPR1, GPX4, DPM1, CHRM5, PLA2G12A, PLA2G6, UCN, ASAH1, WDR91, ITGB8, ADH6, CDC50B, NR5A2, NFKB1, PPP2CA, ALOX15B, PTPN13, FAR2, APOA5, AMACR, MTMR3, SCARB2, PPARD, ST8SIA2, PLPP2, PLAAT3, PON2, SLCO1B3, ARF3, BRCA1, PLA2G4F, CREBL2, FGF17, FABP6, FABP4, LSR, ACAT1, LPIN1, PIP5K1A, LPGAT1, SOAT2, PLCH1, MIF, PCYT2, CERS6, IL1B, FGF3, ZFP69, GC, PLA2G1B, PLAAT4, ZP3, FABP9, APOLD1, STARD6, ALOX15, PLA1A, OSBP2, PHOSPHO1, SP1, SDC2, ACSM2B, CNEP1R1, HACD1, OPN1LW, ETFB, SCD, PLCXD3, SUMF1, AKR1C2, SOCS7, PLPP3, HSD17B10, HADH, DHRS2, INPP5J, APOO, PIGU, HSD11B1, HSD17B2, RPE65, UCP3, SMPD1, FGF20, SLC5A8, INPP4B, PSAP, BAX, HADHA, GULP1, IVD, PROCA1, GSTP1, ECHS1, ACSL1, SORL1, ALG1, NR1H2, VAMP7, PNPLA2, ABCA10, PLA2G2F, ACBD3, SULT2A1, DGKZ, SLC10A7, PANK2, MTTP, PLCD4, FSHB, CWH43, ECH1, CYP46A1, CLPS, FGF4, PIGY, RDH8, RELCH, ACBD5, APOL2, NOS2, QKI, MLYCD, PIP5KL1, ABCA5, ORMDL3, MOGAT1, MCEE, HACL1, BPNT2, PIGM, FUT5, GRAMD1A, GOT2, PROX1, PLAAT5, ABCB4, SLCO3A1, CAT, ANKRD1, PLIN2, TNFRSF21, TPP1, SULT1E1, PLA2G3, GDPD1, OSBPL3, B3GALT4, CREM, STUB1, ACER2, PIK3R2, PDGFB, APOL1, SIRT4, SREBF2, PRLH, SERPINA5, SDC1, SIRT2, LTC4S, ABCB1, EPHX3, ATP11A, UGT2B7, DECR1, SLCO1A2, PRKAA1, PLCB2, PSAPL1, SYT7, PAFAH1B3, PIK3C3, CYP3A7, PLA2G15, SFTPB, PCYT1A, TBL1X, BCL11B, PLA2G2D, CSNK2B, HAO2, CYP3A43, ACADSB, CES2, PLA2G2C, GAL3ST2, SMPD2, WDTC1, PLA2G2A, SCP2, IAH1, CYP4V2, CHPT1, ALDH1A3, MTMR12, IL1RN, MTMR6, FRS2, SPHK1, PEMT, PTGR2, ABCA3, NKX3-1, CNR1, IMPA1, ACSL6, ATP5F1A, MAPK3, ENHO, EPRS1, CROT, AOAH, MYB, CYGB, ALG8, GHRL, CHKB, ACSS1, SDR42E2, DRD3, ANXA2, SLC4A1, INSIG1, LYN, PLSCR5, FGF10, TTC7B, DPAGT1, ARF1, SULT1A3, CYP4F2, ABHD3, FDX2, MLXIPL, CHD9, ME1, ACP6, PIK3R6, LEPR, PLCB4, ST8SIA1, HSD17B11, PIGO, ORMDL1, RPS6KB1, GPAT4, P2RX7, ZMPSTE24, EEF1A2, GPS2, RAB14, DHRS9, CGA, PIGS, LPIN2, ACOT11, SIK1, ADM, MTMR1, ALDH1A1, ACOT2, ST8SIA6, INPP5K, EFR3A, TLR9, DKKL1, STOML2, ACAD11, PDXDC1, MGST3, AKR1B10, PC, PLB1, PNLIPRP3, PDGFRA, FGF23, ELOVL2, DHRS3, OSBPL11, EGR1, NR1H4, AFP, AGPS, CHAT, ST8SIA4, ETNK2, ALOXE3, ABCA6, ABO, UGT1A1, EFR3B, AGTR1, ATP11C, ARV1, ALG6, PYURF, LIPF, HSD17B3, SMPDL3B, ASPG, GLTP, PER2, THRA, NOD2, CD74, DRD2, ADH7, CYP27A1, AACS, ACACB, SMPD4, ACSL3, SPTSSA, PTK2, GGT5, APOM, PI4KB, CCDC71L, LIPA, CYP2C18, B4GALT5, PLA2G4C, ADIPOQ, PPARGC1A, PLPP4, SBF1, CYP27B1, PTGR1, GPIHBP1, MALRD1, PDK4, A3GALT2, HSD11B2, C1QTNF2, NR1I2, PLD4, STARD3NL, MAPK14, B3GNT5, TNF, ABHD5, FA2H, ABCC3, LIPC, SLC27A3, SLC10A6, CYP3A7-CYP3A51P, RHO, TLCD3B, PIK3C2G, ETFBKMT, RDH10, TYRP1, PITPNM2, SLA2, PIK3R5, ATP10B, ERG28, RORC, STS, NFYA, DHRS4, SIN3B, HPGD, INPP5E, PTCH1, ABCG1, SERINC4, HACD2, CYP2R1, SIN3A, SLC27A2, PNPLA5, PLA2G4A, TFCP2L1, PECR, ALDH5A1, ADIPOR2, HNRNPK, HSD17B12, HMGCS1, B3GALT2, PLD3, SLC51A, NMUR2, MGLL, PRKAG2, CTSA, PLBD1, CERKL, GLB1, EGFR, FAAH2, APOC4, IDI2, FAM135A, CDS2, CERS1, ATP8A1, PPARG, ANO9, APOH, POMC, CRK, CYP2C8, EGF, PRKAG1, NR1D1, CRY1, GBA3, KDM5B, CYP2D7, PTGES2, AKT1, ELOVL7, TRPV1, B3GALT1, CD19, CYP2A7, PIGA, RBL2, FGF7, FGF1, HIBCH, PLCZ1, PAFAH1B1, LHB, PLCD1, ECI1, CLN6, AMBRA1, HTR2B, MACROH2A1, ACOXL, SMG1, NKX2-3, STAR, GAL3ST1, ESYT1, SCPEP1, PHYH, CYP2F1, PNPLA7, HAO1, ABCA2, PLPPR5, PITPNM3, NFKBIA, CYP2A6, PLD2, ACOD1, ATM, C2CD2L, MBOAT7, XKR4, PLCG2, AKR1C3, TMEM150A, CPNE3, PRKD2, GAL3ST3, PI4KA, P2RY12, SDR42E1, PIK3CD, UGT1A7, ABHD12, SLC44A2, PDK3, GSTA1, CLPSL1, RBP3, ETNPPL, ALG13, AGTR2, CNBP, FAAH, ACSBG1, NME4, NTSR1, ENPP2, PTGDS, PIK3C2A, LPCAT4, AGMO, SERPINA3, AADAC, APOC3, SDC3, PLBD2, PRELID1, PLAA, ABCB11, NCOA2, ATP5PF, SERINC5, IFNG, SERPINA6, PLCB1, RAB5A, PTPMT1, HYCC1, CERS5, ABCA9, ACSM6, THEM4, PLEKHA1, APOA4, HMGCS2, ACADVL, ABCA7, SELENOM, ANG, PLEKHA8, CEL, HSD17B8, ESYT3, IRS2, SAMD8, ANGPTL3, PLAAT1, PTPRN2, LMF1, SPTLC3, SULT1A1, ANXA1, ABCA12, CPTP, ST6GALNAC6, LTA4H, FUT7, SRD5A1, AGPAT2, ADH1A, GSTM2, CYP11A1, CYP11B1, ANO4, INPP5B, SCARB1, CYP27C1, HYCC2, HDLBP, ADH1C, UGT1A8, ACOT6, FGF5, LRAT, ALOX5AP, GDPD5, TXNRD1, GOLM1, BMP2, SULT1A2, PLCL1, AGRN, MBOAT1, PLPPR2, NEU4, STRA6, FABP7, ABCA4, TECR, BBS4, SNCA, ABCA1, DAGLB, ACER1, RAB4A, PLSCR4, CYP2E1, B4GALT4, HSPG2, HTR2C, AGK, PTGES3, GPAA1, CPT2, NR0B2, PLSCR1, AKR1D1, GNPAT, UGT2B11, LIPN, AGPAT5, PLPP5, FGF2, SOCS5, CAV1, PRKAB1, ACE, LEP, AGAP2, BMX, FITM2, PLPPR1, PRKD1, CYP7B1, NAGA, CARM1, ERFE, RXRA, ABHD16A, SCCPDH, OSBPL8, CYP2C9, CERT1, ABCC1, LIPH, RGL1, PPARA, ST6GALNAC4, ACSM4, TIPARP, GPC6, STARD4, OPN1SW, RARRES2, LIPT1, MBOAT2, TBXAS1, VDR, NFE2L1, BAAT, ACACA, GGPS1, ACAD8, STARD10, FABP3, OPN1MW, OSBPL1A, CYP1B1, A4GALT, ATP8A2, PGS1, EDF1, UGT2B17, GRB2, CPNE7, RETN, SLC66A2, DHH, FZD4, MTMR2, DOLK, CYP8B1, ST8SIA5, RBP2, CYP11B2, PTK2B, TM7SF2, PLEKHA2, GPC1, SLC16A11, MTMR8, PLEK, DGAT1, NR1H3, NR1D2, FADS6, PRDX6, PIGP, GAL3ST4, HSD17B1, TSPO, PLIN5, SCD5, OCRL, PDP2, TIPE3, ACAA2, ADH5, DNAJC15, VAV2, OMA1, TTPA, APOA1, LRP1, TMEM86B, PLCD3, PGAP1, SLC16A1, HPGDS, MTMR4, APOE, LIPK, ETFA, SPX, GLA, LCAT, CCDC3, FDXR, RBP1, NUS1, CPS1, DGKB, PIGV, DGAT2L6, GPX1, CAPN2, BTN2A1, CAV3, INPP1, DGKD, XKR7, ATP9A, LRCOL1, ELOVL5, VPS4B, CD81, WNT4, GFI1, LBR, AJUBA, ABCG5, AASDH, LPIN3, CES4A, FGFR2, HSD3B2, PEX13, DDHD2, AQP9, TBL1XR1, F2, PRKAA2, GM2A, DHCR24, INPPL1, NKX1-1, CCN1, PIGF, RORA, PLA2G4B, LRP2, PCCA, MT3, PLA2G5, FGF19, ID2, AKR1C4, FAXDC2, SIGMAR1, TRIB3, P3R3URF-PIK3R3, LARGE1, GPER1, CFHR4, LBP, GNB3, SOCS1, ETFDH, GCDH, ACHE, PIK3R3, OSBPL5, ABHD2, SULT4A1, GPC3, MVK, TTC39B, CUBN, TGS1, SYNJ1, FDPS, SLC27A1, MOGAT3, SLC27A4, MPDU1, STARD5, CREBBP, PDPR, TEX2, PIP4K2B, ADORA1, SLCO2B1, NDUFS6, WDR81, ACSL5, FGF18, ST3GAL5, AGT, TAMM41, TIAM2, ST8SIA3, PON1, FGF6, ACAD9, SDR16C5, PITPNB, TGFB1, OSBPL10, PIGG, DAB2IP, STK11, SCAP, PNPLA4, LONP2, GPAT2, LYPLA2, SNAI1, PTDSS1, GSTZ1, FLT1, SLCO1B1, SEC14L2, PTGES, MSMO1, SOCS2, GDF9, RACK1, FPR2, DGKQ, RBL1, HSD17B7, SRC, PRKCD, CYP4F11, INPP5D, GALC, SLC44A3, AKR1B1, PLA2G10, PIK3CG, SGPP1, NPC1L1, PDP1, G6PC1, NPAS2, FASN, CDIPT, APPL2, LDLRAP1, G6PD, CYP1A2, ABCC2, GIP, FITM1, PIGL, CERK, DGKE, FABP2, GALR2, PLEKHA3, SPHK2, APP, FIG4, VAPA, CTDNEP1, OSBPL6, ATP8B4, CPT1B, PIP5K1C, NCEH1, SPTLC2, ADH4, PRKAR2B, TSPOAP1, LPCAT1, FADS2, CSNK1G2, CSF1R, FADS3, ATP8B1, UGT1A9, G0S2, EPHX2, PLCB3, SIRT1, GPX5, DRD4, HSD17B14, ELOVL3, DPM2, ACSF3, POR, OSBPL2, DKK3, BCO2, CEACAM1, AKR1C1, LRP8, CDK4, DISP3, TYSND1, NFYB, PDE3A, ST3GAL4, PDZD8, IPMK, CCKBR, AGPAT3, SESN2, PIP4P1, ACLY, XKR6, FAM135B, GLT6D1, CBR1, RAN, ALAS1, ST3GAL2, DGKA, ECHDC1, GPD1L, PRKD3, LDLR, ACOT7, RDH13, MTMR14, LGALS13, ALG2, ATP9B, SLC45A3, PPP4R3B, LCN12, CRABP1, THEM5, CBR4, MYO5A, COQ2, UGT1A3, SULT1A4, PLCH2, ABHD1, DAGLA, SOAT1, PLAAT2, LYPLA1, IGFBP7, PLPPR3, STARD3, NCOA6, INS, GPD1, HNF4A, RDH11, PLPP1, NDUFAB1, TM6SF2, PDGFA, PPP2R1A, PRLR, CYP3A4, PCSK9, HELZ2, ALKBH7, ACOT12, DPM3, PTGS1, ANO7, ESR1, LIPJ, PLEKHA4, SLC44A1, SGPP2, GGT1, NAA40, CYP2A13, APOC1, ZBTB20, APOD, ANGPTL8, FABP12, CSNK2A1, LPA, CD36, ORMDL2, HMGCL, TRERF1, MSR1, DGKK, LSS, EDN2, ALOX5, GPLD1, SULT1B1, TMEM86A, FDFT1, ATP1A1, PLCXD1, CRH, GLYATL2, ALG10B, PIK3CA, FADS1, CYP2C19, CERS4, GAL, ATP6V1B1, TWIST1, EDN1, PPT1, UGCG, PITPNA, SUMF2, TNFSF11, MBTPS2, JAZF1, TH, PRPF19, DLD, NEU2, LPL, MPPE1, SMARCD3, OSBPL7, CDC50A, MBTPS1, TECRL, CDS1, OSBP, DDHD1, GHSR, PNPLA8, PLIN1, LIAS, SC5D, LCN1, NFYC, PIGX, AGPAT1, CACNA1H, CRHR1, SLCO1C1, CEBPA, AKR1B15, CYP2U1, ALG11, SLC27A6, PLA2G12B, HADHB, ACAD10, SPNS3, SPNS2, AIG1, CFTR, HCAR2, PIGZ, VAC14, REN, CERS2, EIF6, CCL21, VAV3, PLA2G2E, B3GALNT1, MECR, CYP4A11, INHBA, ECI2, FGF21, VAPB, ACADS, FUT3, FABP5, AVP, PRELID3A, LGALS12, LRP10, SLC27A5, WWOX, ENPP7, NCOR1, NPC1, AWAT1, SERINC3, SERINC2, THBS1, ALG12, HEXA, TNFRSF11A, PAFAH1B2, HTD2, C3, SORBS1, APOBR, NMB, LOC400499, PNPLA3, PITPNC1, RBP4, CRKL, STX12, SPNS1, B4GALT6, CYP24A1, IMPA2, PIAS4, ERLIN1, BCO1, PGAP3, ACSBG2, ACSM5, SRD5A3, CPNE6, PIGK, NAPEPLD, FUT6, GATA6, REST, PTGIS, CRYL1, CRLS1, INPP5F, EBPL, GDE1, MFSD2A, ALG9, RDH14, CYP4F12, THNSL2, RUBCN, KLB, PEX7, MTM1, GSTM4, GK3, ABHD6, CES5A, DEGS2, OXT, CYP26C1, ALOX12, SREBF1, MGST1, SULT2B1, PCTP, ELOVL1, PLTP, SEL1L, CRAT, APOL4, ABCD2, HTR2A, XKR8, OXSM, PEX2, NAAA, ERLIN2, OSBPL9, SYK, FAR1, PRKCE, ATP10A, PIK3CB, PON3, ACAT2, ADH1B, ARSA, SACM1L, APOL5, DHRS11, GDPD4, CSNK2A2, B4GALT3, ALDH3B1, SGMS1, DHRS7B, SPTLC1, SRD5A2, PLSCR3, CPT1A, KLF4, LPCAT2, ENPP6, P2RX4, ST3GAL6, ECHDC2, PPM1L, ACSL4, ATP11B, ALG3, APOL3, SLC22A9, LCLAT1, DECR2, ATP5F1B, LAMTOR1, CPT1C, CYP4F8, ASAH2B, NR0B1, ABCD3, ACSM2A, DGKI, ABCG8, PDK1, PDSS2, ALDH3B2, ACOX2, DHDDS, LPCAT3, PCCB, CYB5R2, PLPP6, CYP7A1, GRAMD1C, ADRA2A, CYP3A5, SLC22A4, INPP5A, MECP2, ANGPTL4, ACOT4, FBXW7, FHL2, FMC1, UGT2B15, VPS51, ATP8B2, UGT2B28, GK2, ACADM, GPAM, SPP1, UGT2B10, ABCA8, EBP, SLC10A4, HDAC3, AKR1C8, MVD, NR4A3, CRTC3, LRP6, CYP19A1, PIP4K2A, GPAT3, PNLIP, IP6K3, AWAT2, FGF22, TTC7A, TMEM38B, VLDLR, ITGB3, PITPNM1, PAM, PLAGL2, LIMA1, CYP4A22, RDH12, APOA2, IDH1, CRABP2, PEX11A, PTGS2, PLCG1, HEXB, PBX1, HMGCR, GPC5, APOC2, ST6GALNAC3, PLA2G7, PI4K2B, SLC44A5, PTGR3, FGF16, SCT, DEGS1, FGF9, BSCL2, OC90, BPNT1, RAB7A, FGR, SLC35C1, PRKN, MTMR7, ISYNA1, TNFRSF1A, APOL6, MCAT, CES3, TREX1, SLC10A1, FAM3A, LIPE, MED1, EPHA8, FUCA1, CYP26B1, PLSCR2, PNLIPRP2, THRSP, CRPPA, HINT2, TPRA1, SQLE, ANO6, ACOX1, CYP51A1, ACOX3, TPTE2, IP6K2, GRHL1, KIT, GAB1, ACAA1, PIK3R4, B4GALNT2, PCYT1B, DGAT2, NR2F2, HSD17B4, NCOR2, ADIPOR1, GBA1, CISH, HSD17B6, PGAP2, PNPLA1, HSD17B13, PLA2R1, ADGRF5, XBP1, RB1, PNLIPRP1, ACOT8, SOCS3, PLPPR4, MMAA, VPS4A, LIPG, HACD4, P2RX1, NCOA1, PLCE1, CYB5R3, ACSS2, DHCR7, MAP2K6, ABCG4, DGKH, SERINC1, PM20D1, MFSD2B, SF1, BMP6, HACD3, SGMS2, SELENOI, SLC51B, TAC1, DOLPP1, ACSM3, CYP1A1, GK, CYP2D6, KL, PDK2, FGFR1, SMPD3, ADTRP, PIP4K2C, SLC25A17, APOBEC1, PDGFRB, NKX2-1, PIK3IP1, CLU, PCK2, SSTR4, SPTSSB, CLN3, NR5A1, PNPLA6, CREB1, PTPN11, ZNF202, ABCD1, FLT3, MOGAT2, ST6GALNAC5, ESYT2, STOML1, PTEN, CYP2S1, LGMN, PIGN, ALDH8A1, GBA2, GPCPD1, RUBCNL, WASHC1, GRAMD1B, MMUT, PIGW, PIP5K1B, GLTPD2, AUH, CYP2J2, AVPR1A, ACER3, PRELID2, CIDEA, PMVK, PIK3R1, PLD6, NUDT19, PLD1, COMT, CES1, MORC2, TTR, PI4K2A, ATG14, SOCS6, ALG10, MID1IP1, SLC25A20, SERPINA12, PDE3B, PRKAG3, HMGCLL1, ELOVL4, PLA2G4D, SERAC1, ABHD4, ALDH3A2, CYP39A1, ACSM1, PIGB, GPC2, ACOT1, C1QTNF1, CERS3, CYP2B6, BMP5, SFTPA1, SGPL1, PAFAH2, RAB38, OLAH, APOB, CH25H, GALR1, APOF, AGPAT4, PLP1, SNAI2, RDH16, TMF1, KCNN4, CLCN2, ATP10D, IDI1, ABHD15, ACSF2, MTMR9, PRELID3B, XKR9, ITGAV, SYNJ2, FDX1, ABCC4, HSD3B1, RLBP1, HDHD5, PLCXD2, ETNK1, CCL19, AKT2, PCK1, SLCO2A1, PIGH, CYP4F3, PLCL2, SOD1, CLN8, FABP1, GBGT1, PRXL2B, INPP4A, SLC44A4, ALPI, DGKG, MGST2, GPC4, PISD, SHH, PPP2R5A, RFT1, KDSR, PGP, CYB5R1, PRKAB2, BDH2, EHHADH, FGFR3, MTOR, OPA3, TRIAP1, PIGC, IP6K1, KPNB1, NSDHL, TEK, HSD3B7, STARD7, NRBF2, ELOVL6, INSIG2, CCR7, NEU3, CLPSL2, RETSAT, PIKFYVE, IL4, UGT8, SDC4, PIGT, NSMAF, SCARF1, BDKRB2, ALOX12B, SNX17, LIPI, CETP, CPNE1, IRS1, HTRA2, ABCA13, PIK3C2B, CYP17A1, LDAH, DDX20, NUDT7, PIGQ, CYP26A1, SH3YL1, ATP8B3, PIP4P2, NPC2, PTDSS2, CYP21A2, B4GALNT1, LIPM, ASAH2, CHKA, PIBF1, PDSS1, GDPD2, WNT10B, ANO3, LACTB, RUFY1
Column: Table_1.XLSX-GO_lipid_genes-unique_lipid_metabolic_genes
Caption: obtained from GO1. LMGs in the following GO terms were analyzed in this study (**Supplementary Table S1**)  Detailed information about LMGs analyzed in this study  Click here for additional data file

Genes (139): PLA2G4C, ACAA2, CYP4V2, THRSP, APOL3, SC5D, ACSM3, ACAD11, CYP2A6, HAO1, GPC4, PRKAR2B, CYP2C8, SORL1, SRD5A2, PLAAT3, APOA5, AVPR1A, PON3, STARD5, ITGB8, PCK1, CFTR, CCL19, LIPC, CYP1A2, ID2, OSBPL3, GBA3, SH3YL1, ADH1A, HMGCS1, NR1I2, RDH16, GRAMD1C, ABCA6, BCO2, PLCB1, HSD17B6, IL1B, EGR1, AKR1D1, MFSD2A, CETP, PIK3R3, ACADL, ABCC4, CD74, CYP26A1, ASPG, ELOVL2, CBR4, MOGAT2, ETFDH, AKR1B10, CCN1, LCAT, LIPG, CTSA, ENPP2, SLCO1B3, GBA1, ACSM5, COMT, ST3GAL6, DGAT2, EPHX2, GLA, CYP4A11, SPP1, APOF, ADH6, CCR7, PRKAA2, FITM1, ANXA2, PTGS2, TXNRD1, ELOVL7, NPC1L1, PEMT, SULT1B1, RXRA, ACAT1, HAO2, CYP2C18, PDK1, GSTZ1, ACACB, HPGD, AKR1C3, GOLM1, PTK2, GPER1, ACADS, ALDH8A1, ECHDC2, CYP2C19, CYP39A1, ANGPTL3, ACAA1, CYP2A7, CYP2C9, PON1, DKK3, PDGFA, SLC27A5, TNFRSF21, IGFBP7, PNPLA4, MGLL, SULT1E1, ACSL4, BDH2, SLC44A3, TTR, PLEKHA8, PLSCR4, GPD1, ATP11C, G0S2, ABCA8, ESR1, GM2A, KLF4, CYP2B6, ADH4, NAAA, CYP3A7, GNPAT, PIK3C2G, CYP4F2, SOCS2, NPC1, CCL21, SQLE, CYP8B1, ACLY, GPC3
Column: Table_1.XLSX-differentiall_expressed_LMGs-genes_in_this_list_are_differentially_expressed_in_at_least_one_disease_stage; Table_1.XLSX-differentiall_expressed_LMGs-Unnamed_9; Table_1.XLSX-differentiall_expressed_LMGs-Unnamed_18
Caption: obtained from GO1. LMGs in the following GO terms were analyzed in this study (**Supplementary Table S1**)  Detailed information about LMGs analyzed in this study  Click here for additional data file

Genes (57): ITGB8, ADH4, GPC3, PEMT, ACSM3, APOF, CFTR, AKR1C3, PLCB1, CYP8B1, THRSP, APOA5, CYP4F2, CYP4A11, BCO2, CCN1, SQLE, NR1I2, CYP1A2, GPD1, G0S2, ABCA8, SOCS2, CYP2A6, EGR1, PON3, GSTZ1, RDH16, SH3YL1, CYP2C8, ACAA2, EPHX2, CYP39A1, CYP2B6, CYP4V2, TXNRD1, LCAT, BDH2, PLSCR4, CYP2A7, SLCO1B3, GRAMD1C, GBA3, MOGAT2, PCK1, PRKAA2, MFSD2A, ETFDH, PTGS2, ESR1, PTK2, ALDH8A1, GNPAT, CETP, MGLL, CYP2C9, HAO2
Column: Table_1.XLSX-stage-specific_LMGs-symbol
Caption: obtained from GO1. LMGs in the following GO terms were analyzed in this study (**Supplementary Table S1**)  Detailed information about LMGs analyzed in this study  Click here for additional data file

Genes (31): PARP12, HKDC1, GASK1A, LGALS3BP, FAT1, FAM169A, KRT23, DGAT2, GOLM1, STAT1, SORT1, PPP1R1A, CCL15, MX1, FAM151A, AOC1, CYP2C19, ISG15, DCDC2, KCNN2, HLA-A, CNTLN, GABBR1, ITGA6, IFI27, OAS1, CLEC4M, IGSF9, IFI6, AKR1B10, PZP
Column: Table_1.XLSX-consistently_regulated_genes-symbol
Caption: obtained from GO1. LMGs in the following GO terms were analyzed in this study (**Supplementary Table S1**)  Detailed information about LMGs analyzed in this study  Click here for additional data file

Genes (278): PIK3C3, VDR, SGPL1, PDSS1, PER2, HTR2B, CYP26B1, AACS, EBP, STX12, CFTR, NKX2-1, IVD, DKKL1, GSTP1, CRYL1, FGF18, AGT, FDX1, GAL3ST2, GALC, CPT1A, PCCB, ACADS, FGF22, PRKAG3, PLCL2, SYNJ2, MTMR4, SCARF1, LIMA1, LDLR, GNB3, PTGIS, TLCD3B, ECHDC2, ABCC2, PDGFRA, HSPG2, NFE2L1, P2RX7, UGCG, DGAT2, DRD2, MED1, FUT7, ITGAV, FA2H, PIGG, ATP11B, ATP10B, PTK2, ACACB, PRKAR2B, DGAT1, ADM, SCAP, PPT1, AGPAT3, DEGS2, SF1, CTSA, PRKAB2, ACE, RORA, SOAT1, CACNA1H, ADH6, STARD10, ANG, PNPLA7, ANGPTL3, PLA2R1, SGMS2, PPARA, FGFR2, FIG4, ATP11C, SFTPB, PLIN5, SAMD8, CHAT, MLXIPL, CHD9, AWAT1, IDI2, APOL4, PCTP, LPCAT1, NUDT19, PON1, IMPA1, SDC4, NFYC, ABCC3, GPC2, HSD17B6, ALDH8A1, NSMAF, ACAA2, TGS1, RB1, LCLAT1, ACSL1, CES4A, BMP5, ATG14, APOL6, CYB5R3, PLCD4, ST8SIA4, HSD17B7, OSBPL9, FHL2, ALOXE3, MTOR, C3, GSTM2, GLA, SLC22A4, LRP1, ANXA1, ATP10A, PAFAH1B3, DGKA, NKX1-1, SCT, ALOX15B, MTMR7, PSAPL1, ABCA5, INPP4A, APOL1, PRLR, ALG14, PPP2R1A, SLC5A8, EDN2, ABCD3, NEU1, ATP8B2, UGT2B15, GSTZ1, OSBPL1A, PIGU, LIPF, GLIPR1, LIPA, TEK, DPM2, ATP8B4, ALOX5AP, PIK3IP1, VAV3, PTPN13, ATP9A, CHRM5, CYP24A1, FAR2, TIPARP, RAB7A, TGFB1, MVK, RBP3, SMPDL3B, PIP4K2A, ENPP2, CYP3A5, LBR, CAV1, CES1, UCP3, MIF, CAPN2, QKI, PAFAH1B1, YWHAH, LEPR, GPLD1, GIP, SIRT2, PIGV, SSTR4, OSBPL3, PLA2G4C, HYCC1, AFP, INPP4B, MTMR12, INPP5F, MMAA, FAM135A, ACSM1, B4GALT6, BRCA1, NTSR1, CES5A, SPTSSB, CDK4, NPC1, FGR, GDF9, ELOVL5, PLA2G4A, DDHD2, AIG1, PIGM, DGKB, CCL21, KPNB1, SCARB2, ITGB8, ATM, ESYT1, PIK3CA, PDPR, GPAA1, ASAH1, BCL11B, OSBPL8, GAL3ST3, OSBPL6, ETNPPL, AKT2, NR5A1, CTDNEP1, SCP2, NR2F2, BCO2, APOBEC1, CAV3, HAO2, SLCO1A2, APOLD1, ST8SIA5, PLA2G3, ETFDH, SFTPA1, PLCB1, FUT5, PLCXD3, ALPI, ABCB4, EPHA8, ACAT1, UCN, CYP2D6, HNF4A, ACHE, PLCD1, FGF4, FUCA1, PIGQ, MTMR2, PTGR2, ATP8A1, CPNE1, FAAH, NFYA, IL1RN, ALDH5A1, ACSL6, HMGCL, PTGES3, PGS1, RUFY1, PRKD1, PPP2CA, GC, ETFB, CERS2, GK5, ABHD15, INPP5D, RHO, PTGDS, LEP, PDP2
Column: Table_1.XLSX-highly_connected_genes-symbol
Caption: obtained from GO1. LMGs in the following GO terms were analyzed in this study (**Supplementary Table S1**)  Detailed information about LMGs analyzed in this study  Click here for additional data file

Genes (112): LDLRAP1, S1PR2, APOE, GPAT4, APOL6, FADS3, CETP, FABP6, APOA4, AGPAT2, CPT1B, ACSL5, CPT1C, SCD, FABP5, PLPP5, LPL, LIPI, APOC2, CPT1A, FADS1, FADS2, ACSL3, S1PR1, APOA2, LIPC, SPHK1, ELOVL1, HMGCS1, FABP7, APOLD1, LIPJ, ELOVL4, ABCA1, PLPP1, HMGCS2, ELOVL6, LDLR, ACAT2, SLC27A1, MGLL, APOC3, SLC27A2, FABP2, FABP3, DGAT2, SLC27A3, DGAT1, APOL1, PTGS1, ELOVL2, ACLY, S1PR5, APOF, ACCS, APOL2, APOH, ACSL6, LDLRAD4, COA8, LCAT, APOO, SPHK2, VLDLR, FABP1, SLC27A6, S1PR4, APOOL, APOM, ELOVL5, PTGS2, ELOVL7, CD36, FABP4, DAGLA, SLC27A4, LIPF, SPHKAP, AGPAT5, LIPH, PLPP3, LIPT1, S1PR3, AGPAT4, ACSL4, ACSL1, HMGCR, PLPP4, ACAT1, AGPAT1, LDLRAD3, LIPA, PLPP2, APOL4, PLPP7, APOD, APOL3, FASN, APOB, ELOVL3, LIPE, SLC27A5, CPT2, APOL5, PLPP6, GPAT2, AGPAT3, LIPG, APOC1, APOA5, APOA1, DAGLB
Column: Table_1.XLSX-key_genes_in_lipid_metabolism-geneName
Caption: obtained from GO1. LMGs in the following GO terms were analyzed in this study (**Supplementary Table S1**)  Detailed information about LMGs analyzed in this study  Click here for additional data file

Paper: PMC7652758 (part 2 of 2)
